Source: Rummagene, which extracts columns of genes from supplementary tables. Genes are given as human symbols even where the study used another organism, and not in the table's order.

Genes (35): BRPF1, CIDEC, ACOD1, RELN, ATXN7, GJB2, OSR2, ICA1L, DENND1A, CSMD1, EGR1, ARHGAP5, TK2, FBXO7, HES1, CNGB3, PCCB, PPP3CA, FAF1, STAG1, B4GALT1, WNT2, SLC26A5, KDM3B, CHMP5, LRIT3, GJB6, CBFB, PER1, NBEA, TIMP3, EPS15, KDM6B, AQP3, GJA3
Column: Table1.XLSX-Table_S4-Unnamed_1
Caption: Click here for additional data file

Paper: PMC9086400
